Paper: PMC7052373 (part 2 of 6)
Gene lists read by software from the paper's tables and supplementary files (Rummagene). Names were converted to human gene symbols, whatever the organism studied; row order is not kept.

Column: Table_8.xlsx-A5SS-Unnamed_2
Caption: As shown in Figure 5A , 6310 AS events (2,524 upregulated and 3,786 downregulated; **Supplementary Table 8**)  Click here for additional data file
Genes (2157): SPIN3, MTRR, INO80E, BANP, RAD52, PCNT, PLEC, SLC39A13, LTBP4, SYNGR1, DFFB, FANCI, UBR1, ZNF552, DAXX, ZBED11, ZMYM3, COX7C, FLAD1, EHBP1, CLN6, SSBP4, SKP1, UBE2I, ING4, SPSB3, HNF4A, TMEM245, GPR162, COMMD4, PLOD3, CPT2, SLC25A14, DNAH14, KNSTRN, PRKCSH, CPAP, UPF1, ATXN2, RPP30, ABCA5, MTCH1, TADA2A, PEX10, DDX54, GGA1, GUK1, ABHD14A-ACY1, EIF2B5, TANGO2, GARNL3, CUTA, CCNC, ASAH1, POT1, DMPK, KIF2A, RNASEK, VIM, HEXA, NEURL4, ETF1, AAMP, IRF2, FAM193A, LTBP1, MSLN, FOXN3, ARHGAP27, CDK10, SUPT7L, ELP6, CENATAC, PACS2, MRPL52, IL2RG, TRIT1, ALDOA, WDR26, SDHB, CPEB3, PCGF2, TSPAN17, UIMC1, ZDHHC4, UFD1, ADGRG1, MYO10, POGLUT1, TSTD2, NHEJ1, HDLBP, MAPKAPK5, DEF8, CASP7, PYROXD2, PIP5KL1, CLIP1, THOC7, TTPAL, RRM1, ZFPL1, MYD88, CTNND1, TUBGCP6, ARPC1B, TRMT9B, CLPP, TAF6, MTO1, KAT6A, MST1, THOC2, CS, PRMT7, MGLL, VEZT, ZNF707, C6orf136, NEDD4L, ZNF821, CPNE1, TRPT1, FXYD5, UNC45A, NLE1, XRRA1, ITGA5, SLC25A45, SHF, KCNN4, CAPRIN2, SH3BP1, FIGNL1, TBC1D8, SAAL1, PCSK7, TEAD2, RTF2, CCDC66, ATP8B3, P4HB, MYL6B, CHIC2, ZFYVE26, MGAT4B, NOL3, HAUS1, CENPW, TMX1, B4GALT3, MID2, LARP1, CEP131, POLR2J3, ATP5MC1, SLC11A2, KLHL24, STK25, CARS1, PHC3, NPIPB3, MPHOSPH6, MED16, EHMT1, ECI1, GCNT2, EVPL, ITFG2, HACL2, MRPL28, CAPN2, NUP62, RAB7A, ARFIP1, AKT2, IFT22, PUS7L, GPR107, ZC3HAV1, RABGGTA, RECQL4, NT5C3B, RPS6KB2, PHPT1, NOP53, BKGD, NT5M, SUCLG1, U2SURP, SMARCA2, HLCS, SFSWAP, BECN1, DNAJC17, ALS2CL, REX1BD, PLSCR3, GRINA, CREB3L4, EFTUD2, BRF1, DDX56, DDX19A, NAA38, ZNF33A, CDAN1, GIT1, FSD1, PNPT1, QTRT1, RPS3, METTL17, HEXD, RPS15A, GAPDH, MTFR1L, NTMT1, CDIP1, U2AF1L4, SNX14, GOSR1, VEGFA, AURKB, EIF2D, MFF, ST6GALNAC6, PSMD13, LRSAM1, ANPEP, SLC6A9, MDM2, OTULIN, PML, USP5, UBE3B, SAMD12, NFKB2, ZSCAN26, ERCC3, ZMYM5, FKRP, CCDC191, KANSL2, KIF21A, ARF1, ALDH7A1, TMEM175, AP1G2, ZSCAN5A, MAP3K3, RAB11FIP1, SPRED3, AFTPH, NAE1, IMMP1L, SLC8B1, SUMO3, RPUSD3, ALG9, TCEAL1, XPOT, SLC25A3, ZNF180, SLTM, FAM193B, APTX, TTC19, PPP1R12A, INTS1, DNHD1, PRPF31, CACNB4, EIF4G2, AGER, COX7A2, KIFC3, DAG1, LMF1, SLC38A9, ARHGEF40, SSNA1, INSIG2, HUWE1, VCL, NSD2, CLCN2, RBM3, MEF2C, BRCA1, CACTIN, THOC1, RUSC1, P4HTM, RPUSD4, ENTPD5, CD82, CLN3, CUL4A, TMEM126A, CLMN, FZR1, RNF214, TAF1C, PLRG1, EEF1D, TAF1, CLCN7, PARP1, SLX9, CLIP2, GSTZ1, PNISR, NECAP1, THOP1, SASH1, PAXX, ZNF37A, BCS1L, PPFIBP1, GATD1, SART3, ABHD11, ZNF558, USP37, GRHPR, STRADA, AKTIP, STT3A, CLK3, STAT6, FAM227A, PGAP2, ANXA4, RPLP0, TRPM7, NELFE, GLOD4, TMEM161B, MED22, NR1H2, KRABD3, USP8, BACE1, GAPVD1, POLR2G, CCDC159, DCUN1D4, LAMA4, ZFAND1, CLPX, GTF3C1, FRMD6, ZNF783, KMT2C, R3HDM1, TRMT1, MPI, ANXA1, SUN2, CCDC91, UFM1, NSMCE2, CHEK1, GPN3, ADD3, PAIP1, VAMP7, CENPH, PARP2, SNRPD3, HMBS, EPB41L4A, DPY30, HECTD4, DNAJC11, BAG6, RANBP1, ERBB2, CPSF3, RIOK3, HSCB, AP1G1, SEC11C, ELMOD3, CIRBP, SEC23B, AACS, RNF126, DCTD, FKBP10, TPRKB, MYB, TASP1, EIF6, KDM2A, SNF8, N4BP2L2, RMND1, LRCH3, SAA2, MYO18A, ST7, IFT81, ATP5PO, RPL10A, CLPTM1L, CYB5A, TCF7L2, DIS3L2, ROGDI, RREB1, FERMT1, IREB2, CANX, RBMS1, PPP2R2D, INIP, PGAP3, UBN1, BEND7, SYMPK, NOC2L, TDRKH, DPP7, MIER1, ECSIT, FAAP20, FBXL19, VARS1, SPATA7, CNDP2, MRPS11, PTGDS, SPEG, ABTB1, HAX1, ST3GAL3, PRDX1, PHC2, IRF3, MICAL2, OGFOD3, RPL12, MAD2L2, MORC2, DDX17, MUC16, XPNPEP1, LIAS, CDK20, PRDM10, PSMA4, ADISSP, GIGYF2, DEDD, C8orf76, SCO1, FAM114A2, NCEH1, GOT2, SLC12A3, FDXR, UBE4A, MTRF1L, GMPPA, RHOC, ATG4D, ELF3, NPIPB5, CNOT8, TTC23, EOLA1, ZFAND2B, POLM, SMARCB1, RABGAP1L, PRPF38A, MCM8, SUOX, TMTC1, CCDC136, ADSL, SUCO, ZC3H7A, MRPL43, HMGN3, CLCN5, BCLAF3, DGCR8, NCK1, GORASP2, USP48, CABIN1, UBE2J2, MTRES1, PTCD2, STX16, METTL23, ZNF232, FANCL, RBBP5, PNPLA6, TARBP2, ZC3H11A, YJU2B, CAMK2G, EGLN2, THNSL1, CHID1, PABPC1, GRHL1, IFI35, NUDT16L1, INPP5J, MCRIP2, GGA2, GTPBP3, ZFYVE19, PDCD2L, LNPK, RAD50, RPL18A, ARRB2, PARP14, TP53I13, LGALS9C, BCAR1, SYVN1, SHPRH, CHRD, RNF123, PIGO, LAS1L, LIG1, KCNK2, USF1, STK16, PRPS2, SAMD11, BGN, NOL8, EPB41L2, PIDD1, RNF31, PHOSPHO2, SELENOF, CEP83, ISYNA1, NADK, MTHFSD, AOC2, SEPTIN9, NCOA3, FBXL12, CDK11A, GCFC2, METTL4, NEMP1, CHMP1A, UBE2N, CLTC, CD109, TSPAN4, ZMYND8, E2F4, EME1, LOC102724594, NAPRT, HSF4, SESTD1, TRAPPC6B, HDGF, DENND5A, RMND5B, SCAMP3, IPO4, RABGGTB, IDH3A, BCL3, BACE2, SMARCAL1, CCNQ, INTS14, SLC52A2, PCID2, AMACR, HIPK1, SDR39U1, LAMTOR4, LIN37, AKR1B10, TRIM24, ATG4B, PSMC3, NUP98, SLC36A4, SETDB1, THUMPD2, HIRIP3, ZNF266, TPCN1, NOLC1, YAP1, CRELD1, ITIH4, DGLUCY, STAT3, GAA, RPL13A, MAP3K12, OSBPL3, ZNF692, AFG2B, CCDC125, PMFBP1, SH3RF2, CCDC24, RANBP10, POFUT3, MATR3, XBP1, CSAG1, PES1, ZNF230, STOX1, FAM149B1, NCOR2, POMGNT1, RTEL1, NRM, NME3, VMA12, NOSIP, PPP1R37, GSTCD, RBMS2, MIIP, ECT2, TAF9B, ING5, PNPO, JMJD8, UBXN1, HM13, GGCX, CLASRP, CAST, EMC4, MAPK3, RRP1, FBLIM1, TMEM161A, TRAPPC6A, CCHCR1, PPP2R2A, UBE3D, BRSK1, STARD3, ZCRB1, SURF2, SKIL, HTR7, ASCC2, DHPS, COMMD10, PLEKHS1, SCARB1, PAX8, INPP5K, PEX5, ITFG1, FGFR4, GPS1, ATP13A1, ZNF207, DOK3, VCPKMT, VMO1, CPEB2, PSME1, CEP170, TSEN34, PTPN13, MAEA, TRAF4, CABYR, TMEM128, DSN1, CCDC57, BAZ2A, PLCD4, UMPS, MATCAP1, ATG4A, NAA50, PRMT1, C5orf22, INTS10, HEY1, EIF4B, ZNF544, DVL2, NARF, ITGA3, PHACTR4, PTK2, ANXA5, ARID4A, MLH1, RALGDS, SLC12A6, YBX3, JTB, PKM, CGRRF1, SELENOT, TARDBP, ATAD2B, CDKN2AIP, NPHP1, TIA1, CRK, UBL5, MIGA2, ISOC1, EEF1G, OTUD5, ATOSA, TRIM16, XPO1, GBP3, SERF2, SULT1A4, PDXK, GABPB1, PIGH, BICD1, IFI44, EXD3, CNBP, GEMIN2, DPF1, TYW5, PHLDB1, PTK7, IL32, PSMA6, HMOX2, KCTD18, TMTC3, CPNE3, STX4, RPL9, SMARCD3, CLCN6, SH2B1, ERC1, SLC12A7, BCL2L11, EXOSC1, TMCO6, ZNF621, EEF1B2, PNPLA8, NLRC5, ZC3H14, BACC1, NME6, RPUSD1, NLN, NIT2, ANAPC4, RBIS, PLK4, XPO5, PELP1, HNRNPM, RAB5IF, EOGT, RPS2, CCNL1, ALG3, MED15, MAP2K6, SF1, IFT56, RPL3, USP36, RAPGEF2, RFX5, MPRIP, SAMD9L, UBE2V1, NDUFS1, ADAMTS14, CHEK2, SNX17, ZNF550, MLF2, PAXIP1, HSPA9, STARD4, EIF3F, UBE2Z, FASTK, WDR74, STXBP2, COMMD6, WDR91, RAPGEFL1, IRF9, ECHDC1, CNOT4, STK40, NETO2, GANAB, SLIRP, APEH, TBL3, EEF2K, GCDH, ALDH16A1, CNKSR1, FAM133B, HADH, MAN2A2, SNRNP70, CCDC32, LETMD1, TFRC, BTN2A2, TXNDC17, APEX1, BLTP1, ZNF202, TCF4, RANBP3, BTAF1, CCDC14, SLC4A11, ABCC3, ZNF652, DLG2, AKR1B1, RCN1, PTGS1, CUL7, RBM5, YTHDF2, ADAMTS10, CPSF7, DLGAP4, TNFRSF18, ENTR1, ADGRB2, CXXC1, CAPS, SNRPN, NRP2, DEDD2, PTGES3, STK38L, ITPRID2, NABP1, NUDT12, KATNB1, PQBP1, TP53BP1, PLD3, APRT, CIBAR1, RALGAPA1, SH3TC2, FASTKD4, HDHD2, NIT1, PHYH, GON4L, TWNK, NXF1, WDR19, CDC37, MTF2, CCDC7, PLEKHH3, C19orf47, TLE1, DOCK5, ZNF653, SPACA6, PSMD6, ANAPC11, MORN2, TMCO4, FN3KRP, PDXDC1, ERGIC2, FBXW5, TAX1BP1, STUB1, DNAJC19, MAP4K2, GOSR2, MKNK1, SRSF5, UCKL1, CNOT6, TRAIP, RAB17, SLC29A1, MAPRE3, ZSWIM8, MMS19, PARD3, ACCS, CENPX, EIF1AD, POLR2I, ATP2C1, PARP9, RPS3A, COQ6, INPP4A, FBXO38, TLE2, OGFOD1, HMG20B, MYO19, KMT2A, VRK3, UTP4, KLHL17, CIAO3, ATF7, MAP2K2, CCDC17, POLR3C, HMGN1, AP4M1, TMEM79, TUBG1, TMEM33, ZNF195, PSMA7, TEX9, TATDN1, TCN2, AFDN, ZNG1E, ZNF7, THOC6, SRSF1, PLD2, PARK7, COX4I1, PCBP4, RPL6, INTS8, PILRB, RPS12, KLF7, UNKL, EPOR, RHOT2, MAPK8IP3, FPGS, PDCD6, PLEKHB2, RPL7A, SLC25A37, RPL35A, LMBR1L, ITGB1BP1, SREBF1, ANAPC15, TXNDC9, MBD5, NDUFA3, PARP6, KBTBD2, MID1, RUVBL2, RPS16, HOOK2, SIGIRR, IFI44L, CDCA5, TRNT1, RNF170, CPLANE1, PHC1, ISY1, RELA, SSH3, PPIA, RNF25, PRC1, NTAN1, WBP1, POLR1A, YIPF3, NUDT1, PLPPR2, TINAGL1, APLP2, SCNN1A, CYRIB, CDV3, AKAP8L, ATG2A, NDUFS5, ESPL1, NPEPPS, ITGB4, PEX1, LRRK1, HMGN2, RAI14, ANKZF1, CUL2, CDKN1C, SEMA3B, ASIC1, PLEKHG4, CLK1, PLXNB1, CHD2, CCNDBP1, POLI, IMP4, TSR1, TGFBI, SH2D5, SYTL2, ESAM, MCM4, GOLGB1, CD46, ANO9, NELFCD, DNASE1, MUS81, VPS29, USP9X, PFDN5, NDUFA13, CTBP1, CFL2, WIPI2, PSMD11, NAGK, ZNF561, ERBIN, REPS1, ATP6AP2, TPM1, JADE2, ZNF384, ELOVL1, TTC31, BZW1, FAM219B, ZNF598, DBNL, SND1, COP1, BCL11A, ACY1, LMLN, BUD23, SAT2, PBX4, CBX1, RNF146, CDC25C, FAABTP, ARL16, PRMT5, NPIPA1, LINS1, MYL6, USB1, NRP1, SRSF2, SEC14L1, RAD51C, MAP3K4, MECR, KLHDC4, MADD, PAN2, CKB, SSBP1, JPT2, PARL, EVA1C, TIRAP, DGCR6, POPDC3, ASB9, TACC1, PUM1, TMEM258, NME7, COA1, PTPN4, PRKRA, CDK18, ZGPAT, TUBGCP4, RPL30, GPAA1, DISC1, ENGASE, RNPEP, MKNK2, RSRC1, CCDC78, BRMS1, TSPAN31, HLA-A, WDR90, SORBS3, ALKBH6, MIB2, DLK2, PARD3B, NFU1, MTMR2, ERCC8, LIN54, VCF2, KANK2, GEMIN8, RBM10, EPGN, PNPLA4, CHCHD7, DNAAF8, POLG, SEMA4B, BBS2, SLU7, CTIF, MTA3, NCKIPSD, TAF1D, INTS4, TMTC4, CCS, TRERF1, MLKL, SHISA5, C1orf35, SIRT6, AQR, SIGMAR1, QTRT2, ADARB1, MGME1, ZWINT, STX5, SDHC, HSPD1, GRN, NBPF12, CFAP70, HP1BP3, PCBP3, CEP95, RNF220, EIF3G, PLPBP, CASP8, ITGB1, FADS3, ACO2, MRPS2, FAHD2A, SNX25, RPS25, ODF2, MLX, RBBP7, INCENP, ACSF3, SMPD1, BCL9, NOAZFP, CLK4, TCF7, SLC50A1, ACSF2, RAB3IP, DHX58, POLD3, MOGS, MEN1, TBL2, NTHL1, ETFRF1, CENPL, TAF15, IFRD2, PTBP3, SSR3, ASL, B4GALT4, ENY2, ZKSCAN8, YBEY, NUP42, PPP4R3A, RHEBL1, TVP23C-CDRT4, FECH, RDH11, CENPC, ATP13A2, TOP6BL, UBE2H, TMEM126B, PRRC2C, TOM1, IL7, MIA2, LSS, ARHGAP26, NBPF11, TSN, SAFB2, PNKP, HDAC10, MOB4, STX10, ALG13, TM9SF1, ERAL1, NUSAP1, CAMK2D, RMP64, PHF12, FIBP, MRPL24, HYI, MTX1, CYP2D7, TMEM147, SPIDR, DMAC2, THRB, NCBP3, BRWD1, NEBL, OBSL1, KPTN, ANK1, PARP10, DAB2, COQ7, UFSP2, SLC44A3, MED12, ACAA2, ITSN1, TSLIG1, SMUG1, SLC12A4, RTN2, SPOCD1, PARPBP, UBXN8, CDC42SE1, AFAP1L2, SLC25A1, OCIAD1, USP43, ADGRA3, PIGG, MRNIP, TUSC2, DDX5, TCF25, CNOT1, SNX11, USP54, EEF1A1, RPS6KA4, SLC26A6, CDK5RAP2, MCMBP, NCOR1, CAND1, DMKN, PHRF1, HPS5, DCUN1D1, TFDP1, WAC, EWSR1, COMMD2, DDX55, TVP23B, PITRM1, FAM185A, CWC25, USP7, RSL24D1, RPL28, SLC39A11, FAM219A, PCYT2, RPL7L1, IL4I1, ARIH2, RRBP1, MRPL9, FBXL2, GSKIP, TMEM230, WWC1, PACRGL, MORF4L1, ZCCHC17, CDC42SE2, KAT6B, PSEN1, MAU2, ATG4C, ATAT1, RPP25L, RNF185, ZFP90, PROSER3, MRPL55, FAM91A1, TLE3, ALMS1, TXNRD1, IGFN1, OS9, PTGES2, PCNX4, MTMR14, RFC2, BDH2, CAPN10, NAA40, COL27A1, RPS8, ARFGAP2, CSPG5, RSRP1, CHD9, IWS1, DPH2, GALT, IKZF2, MAP3K9, EZH2, CIZ1, CENPK, FBXO3, HUS1, ABCB8, CALD1, POLL, SLC2A4RG, PAQR6, TMUB2, STAT2, RAB34, PIGT, WASHC5, MTARC1, COL16A1, WDR4, PSTK, AUP1, FBXL6, MED23, TMEM9, PDGFRB, TEP1, DVL1, LRRC28, GPRC5C, MRPL21, PMPCB, MRRF, TBCD, TTC1, DGKA, PER3, SHKBP1, SMG9, RCAN3, STPG1, METTL26, INPP5B, ZNF592, TMBIM4, NR1H3, DRG2, PRDM4, DHRS12, MGST1, ATP5MG, NEDD1, NT5C, ADCY9, NEK11, WDR18, TFG, TTLL3, WHR1, CSAD, CSF2RA, FAM171A2, U2AF2, AURKA, NAA10, MVD, MSL1, DAP3, HSP90AA1, OSBPL1A, AMZ2, NUBP2, MKRN2, DVL3, HTRA2, RBM8A, MDH2, POLR2F, PRRT2, CEP295, RNF13, DHDDS, ACTR6, GRK2, CEP164, IDH3G, FAM53C, WIPF2, CHRNA10, BAIAP2, DUS4L, CSNK1G2, TMEM94, DHX29, PHKG2, OSGEP, KIAA0586, GNAS, FBXO21, ANKHD1, HEMK1, GTF2B, POP5, NUCB2, PIGA, TMEM150A, PTPRE, ERMAP, MYCBP2, GNL3, PVR, PSMD1, TTC14, HAUS4, AMDHD2, HNRNPH1, AKR1A1, DIMT1, EXOSC10, TMEM68, RRP8, PIN1, SRP14, NUDT4, NFKBIL1, FTSJ3, FAAP100, SNRPA, ASB8, VAMP4, MTMR11, MT1X, ZNF827, POMT2, TRA2A, KDM5C, DPAGT1, TMEM208, GMFB, POLR3H, SSR2, CERS5, SS18, ANKRD13B, RCHY1, TENT5A, COPS6, HECTD1, USP21, CYB5R5, MSTO1, BLVRB, LGALS3BP, NDUFS8, HSD11B1L, MCTS1, EBF3, ARHGAP19, LARS1, PIEZO1, ZHX3, IFT140, TBC1D7, ERAP2, ABCG1, SCRN2, TMEM101, FXR2, IRAK4, SUMF2, PSRC1, PLXNB2, RPAIN, FIP1L1, PPP4C, AP3S2, UPRT, EEF1AKMT3, RCC1, ACADVL, WWC2, TRIM7, SLC35A2, ADAM15, GTF2H2C, IFI27L1, PBK, TBCK, SNX15, PLCB2, GORASP1, GTF2H1, FBXL3, PSMC3IP, CENPT, GET1, ENSA, CSTF1, CAPG, SEC61G, NSD3, TRRAP, TRIM6, RACK1, MPP2, DUSP22, PTMA, MAT2B, RAP1GDS1, ATXN2L, DDX51, RASA4, NDUFB10, GADD45B, PON2, DDX39B, TIMM50, ZNHIT1, KHDRBS1, DNAAF3, PCM1, GART, MTA1, TAOK3, ZNF3, PHB1, MDK, NBPF3, EHBP1L1, KRT7, SLC25A19, PFKFB4, CHLSN, BAX, ZBTB35, ZNF664, PANK2, SPATA20, CASP3, HERPUD1, VDR, MCAM, FASN, AIRIM, RAD9A, IMPA2, NMD3, DUS3L, IMMT, NF2, TMEM177, SELENOW, ATP11B, PLXND1, GALE, GSTK1, ACAD9, CCDC120, MYO9A, ADCY6, CLN8, NFIB, CD151, NMRAL1, TCIRG1, MOV10, TROAP, ELMO3, EMP3, SLC25A22, LSM1, MAPKAP1, ABCF3, KIAA1191, RPSA, GMIP, C18orf54, RPL21, DLST, LGMN, RWDD2B, ZNF35, SPINT1, BRD8, NGLY1, PUS7, NCDN, MAP4K4, TTC21A, NAP1L1, ZMAT2, SLC41A3, EHMT2, MBD1, CHTF18, HNRNPAB, TTC16, PCMT1, INO80B, ATP5F1A, CALCOCO2, TECR, IQCB1, ZNF398, DPH1, LARP7, LCLAT1, PHGDH, BZW2, VPS28, THAP5, NAT9, TRIO, RFNG, BLOC1S6, SUV39H2, TRAPPC14, HARS1, NDUFV1, NT5C2, BRAT1, GYG1, TOP3B, ALG6, CCNL2, ERI2, ALDH18A1, SEC31A, TACC2, EEF1AKMT2, TRMT2B, MRPS23, CERS2, RLIG1, MZF1, SAMD4A, PABPC4, CNN2, CAPN3, TOX4, ACO1, EXOG, C14orf93, NDUFAF6, ZNF688, HSD17B4, TBC1D3F, EYA4, MUTYH, PSMC6, ANAPC5, KLC1, MTERF1, NCAPG, HSF1, NLRP1, COQ8B, MICALL1, THBS1, NRG4, CES2, HNRNPH3, FPGT, ACTL6A, DLG1, ABHD17A, C12orf57, SELENBP1, HNRNPC, PIMREG, COMTD1, AQP3, TRMT6, RPP21, KHSRP, KIF22, TCTN1, CPM, FNTA, SLC4A7, SPTAN1, NDUFAF7, NUMA1, CTSB, FAHD2B, PKMYT1, TNS2, CC2D1B, CYB561, TCF3, TRIM45, NKAPD1, FBXO44, USP32, IFTAP, ZNF410, MMP19, ZNF101, FANCA, AGPAT1, BIRC5, SMG7, SRRT, NAA60, SSX2IP, HMGA1, RETSAT, MICALL2, NFS1, ATG16L1, PPIE, ZNF160, SETD6, ARMCX5-GPRASP2, RAN, HSD17B12, ZC3H18, ATG16L2, ELP5, GNPAT, WDR35, NECAP2, RDH13, CD99L2, TMBIM6, CNTROB, PMS1, ARIH1, ROBO1, PGM3, RNF145, SRSF7, RACGAP1, DDX46, CENPN, SMIM29, FGFR1, SCAPER, PNPLA2, USP4, MTERF4, BUD13, ENTPD4, LMX1B, MYO1G, CD163L1, WDR31, BCR, DPM1, SMPD4, CD79A, ENO3, HNRNPU, TRAPPC2L, LONP1, TBCB, IFI6, CHD3, BRWD3, PSMD9, ARHGAP11A, RAD51AP1, HSF2BP, ATG13, ST3GAL4, FCF1, DBNDD2, RPL17, SMIM22, GH2, NDUFV2, CASP8AP2, RPL10, RABGAP1, RSAD1, NUB1, MRTFB, CEP120, KRTCAP2, ITPR1, TRMT10B, BCO2, RNPS1, RAB15, DCTN2, RHPN1, NAA16, ZNF276, TMC8, PPIH, CLDN7, HERC1, BIRC2, ILKAP, IDH3B, ATPSCKMT, ZSCAN25, ATAD2, ASPSCR1, C12orf43, WDR73, ADH5, SMARCC2, KPNA6, ACOX1, RAB4B, KAT2A, PRP4K, BCL2L1, ELMO2, MINK1, OBSCN, MAPK12, NFATC1, TMEM106C, BLTP2, YPEL5, ITPA, KREMEN1, ZNF280D, POP4, CD44, ULK3, DYRK4, ELAC2, PCK2, EXOSC2, RNFT1, NECAB3, FLOT2, IQCJ-SCHIP1, NSD1, WBP2, ZNF695, CMTR1, WDR46, ZNF740, CLDND1, ASAP3, CHMP4A, PTK2B, ZNF24, YY1AP1, SH3D19, COPG1, DYNC2I1, IP6K2, BMP1, OGFOD2, ADD1, ARAP3, BABAM1, TTC8, CLSTN1, HLA-DMA, UBQLN1, DNAJC16, DCAF1, IRF2BP2, CTSL, MAN1B1, PHF5A, NXPE3, TP53I3, DDX11, CATSPER1, UQCRH, CYP4F12, PAXBP1, ZFYVE27, PEA15, PDZD4, NOP56, KIZ, FLII, EML2, MFSD11, CINP, DNMT1, POLR2E, EZH1, TRMT11, UBAP2L, BSCL2, DCAF11, ZNF34, FBL, CSPP1, CHD8, MRPL38, ANKRD12, PLK3, TRIM3, HSD17B10, WRAP53, CDK16, NFE2L2, ZSCAN9, SH3YL1, PTPA, TXNRD2, ZNF341, SLC25A39, THOC5, CLSTN3, EPS15L1, SIRT3, STARD10, DPP3, PIH1D1, RPL26, ANKRD42, TRAPPC4, AREL1, PFKM, PRKD2, GATD3, TIMELESS, WNK1, STK11IP, CTSA, ABCD4, NDUFA10, COPS3, CYBC1, CORO7, SETD2, SMC4, FAR1, DOK7, GMPR2, TBCE, KTN1, BPTF, PPP6R3, RBCK1, PLPP5, HELZ, FLNB, OPN3, DMAC2L, POMT1, PCSK4, LYN, SRRM1, ARMC10, TALDO1, PPFIA1, CARD19, HAUS5, EXOC3, RNASET2, COPS5, EIF3K, YIF1B, EIF3L, ARMH3, GDAP1, TECPR1, RPL41, ZNF655, GPR108, AIF1L, IL17RC, TMEM134, ZNF527, CFAP410, ZNF148, DOCK7, MFSD2A, ADAMTSL5, RAB10, TKT, ASCC1, TRPM4, BRPF1, ARHGDIA, DLG4, BDNF, PLIN3, HPS1, PDE4DIP, CD274, RPL13, ESYT3, SLC37A4, CPS1, ARL6IP4, UROD, SLC44A2, WDR83, CTDSP2, HYOU1, CDT1, ACAA1, ZNF559, EOLA2, JPT1, TTF2, ATP6AP1, PPP2R2C, TMEM266, CCNT2, ABHD3, PPP2R3C, PRKAG1, UBXN6, C18orf21, ADAR, TM2D3, CIC, IMPDH1, DECR2, P4HA2, DBF4, SGO1, UPP1, ATG9A, EXO1, SOD2, DUS1L, AKR1C1, PPIF, LZTR1, SLC2A6, YDJC, SUGP1, FLOT1, RB1CC1, NR3C1, MRPL11, INTS11, PPP1R7, RSRC2, DCTN1, PTPRU, DALRD3, POFUT2, RNF167, DET1, PSME3, OSBPL5, MBD4, ZNF383, ACTG1, CIT, CLEC2D, CLDN12, ANKRD29, MYL5, ZDHHC14, PSMD4, GLTP, FHIP1B, SELENOH, HNRNPA1, HDAC7, CLEC16A, RFC5, HSD17B7, PCCB, RABL2B, NSUN4, NPRL2, C3, ITCH, SP100, AFMID, RPS19, MTIF2, RSKR, ROBO3, FMNL1, ZNF641, MSL3, UBR3, ANXA2, CDK5RAP3, RAP1B, DDX47, TTLL4, TMEM218, PASK, TOP3A, IDUA, CEP41, ANGPT1, GDA, ARHGEF5, NDRG4, CDK7, CLIP4, NAPA, ADPRM, CYREN, MRPL42, PAK4, MRPL2, MON2
